Paper: PMC10330363
Gene lists read by software from the paper's tables and supplementary files (Rummagene). Names were converted to human gene symbols, whatever the organism studied; row order is not kept.

Column: v1.xml-Table_2-Gene
Genes (10): MT-ATP6, SURF1, EARS2, SDHA, NDUFS2, MT-CYB, NUBPL, MT-ND3, SERAC1, MT-ND1
